Paper: PMC9030442
Source: Rummagene, which extracts columns of genes from supplementary tables. Genes are given as human symbols even where the study used another organism, and not in the table's order.

Column: ijerph-19-04851.nxml--Sampling_Point
Caption: are presented elsewhere [16]. A summary of all wastewater sampling results is collected in **Table 1**  Wastewater sample data for each sampling point (SP)SP1SP2SP3SP4SP5SP6SP7SP8SP9SP10SP11SP12SP13SP14SP15SP16
Genes (9): SP1, SP2, SP3, SP4, SP5, SP6, SP7, SP8, SP9
